Paper: PMC11728497
Gene lists read by software from the paper's tables and supplementary files (Rummagene). Names were converted to human gene symbols, whatever the organism studied; row order is not kept.

Column: toxins-16-00525.nxml-Table_1-Antibody
Genes (8): MAL, CANX, ANXA2, CD63, ITGB2, LAMP1, HSPA1A, TSG101
